Paper: PMC8520722
Gene lists read by software from the paper's tables and supplementary files (Rummagene). Names were converted to human gene symbols, whatever the organism studied; row order is not kept.

Column: ACEL-20-e13469-s004.xlsx-Sheet1-Gene; ACEL-20-e13469-s006.xlsx-Cor_data-Unnamed_0
Caption: protein in each sample is represented by a heat map (Figure 4d and Excel **S4**)  Excel S4  Click here for additional data file
Genes (21): ALDOA, GALM, GNB5, IKBKG, LAMB1, OPTN, PCK2, PLA2G15, PPP1R3E, PRKAA1, PRKAG1, PRKAR1A, PRKAR2B, PSMA3, PSMB7, PSMB8, PSMD2, PYGM, SLC17A5, SQSTM1, TBC1D15

Column: ACEL-20-e13469-s008.xlsx-Sheet1-Gene
Caption: proteins (DEPs) were identified in T2DM‐MCI vs. T2DM‐nMCI (p < 0.05) (Figure 1a, Excel **S1**)  Excel S1  Click here for additional data file
Genes (45): BABAM2, BOLA2, CAPZB, CD2AP, CEP131, CHMP4A, COA6, COQ3, COX7C, DGKG, DHRS4, DNM1, EHHADH, FERMT2, GDAP1, INPP5B, MAP4, MASP1, MTM1, MTMR12, MYO5A, OPTN, PAK2, PDPR, PIGR, PLCG2, RAB21, REEP4, RRAGD, SMS, SMTN, SUMF2, TC2N, TDRP, TEX264, TMEM40, TRIM56, TSG101, TUBGCP3, UBR1, VCPIP1, VPS16, VPS50, WDR44, WIPF1
